Paper: PMC5789454
Gene lists read by software from the paper's tables and supplementary files (Rummagene). Names were converted to human gene symbols, whatever the organism studied; row order is not kept.

Column: v1.xml-Table_2-Batokine
Genes (8): NGF, IL6, PM20D1, FGF21, VEGFA, NRG4, PTGDS, BMP8B
